Paper: PMC4580636
Gene lists read by software from the paper's tables and supplementary files (Rummagene). Names were converted to human gene symbols, whatever the organism studied; row order is not kept.

Column: pone.0138782.s005.xls-Sheet1-Table_S3_List_of_Genes_with_RUNX1_binding_sites_in_each_Cytogenetic_Group
Caption: in these three cytogenetic categories (Binomial test p-value is 2.1E-17, 7.1E-08 and 2.1E-05 respectively; **S3 Table**)  List of Genes with RUNX1 binding sites in each Cytogenetic Group.(XLS)  Click here for additional data file
Genes (482): ABCA2 ABCA7 ABCC3 ABO ABTB3 ADA2 ADAMTS7 ADAMTSL4 ADARB1 ADCY7 ADGRD1 ADGRE1 ADGRG5 ADRA2A ADRB1 ADRB2 AFAP1L1 AHCTF1 AIF1 AK5 ALCAM ALDH2 ANO7 AOAH AP5B1 APOBR ARHGAP10 ARHGAP21 ARHGAP22 ARHGEF10L ARHGEF11 ARID5B ASCL2 ASGR2 ASIC1 ATP1B1 ATXN1 B4GALNT4 BAALC BAIAP3 BCL6B BCL9 BEND6 BMPR2 C12orf42 C1orf162 C2orf66 C3orf70 C3orf80 C6orf132 CA4 CACNA1H CACNA2D2 CAMK1 CAPG CAPRIN2 CARMIL1 CAT CATSPER1 CAV1 CBFA2T3 CBX6 CCL28 CCND1 CCNJL CD1C CD1D CD226 CD248 CD300A CD33 CD40 CD72 CD82 CD84 CD86 CDH23 CDK17 CDKN2A CDKN2D CEBPA CELSR1 CERS4 CFAP20DC CHN2 CHST3 CKB CLEC2L CLEC4A CLNK CMTM4 CNKSR2 COL9A3 CORO2A CORO6 CPA6 CPNE3 CPNE7 CREG2 CRIM1 CRYBG3 CSRP2 CST3 CSTA CTSD CTXN1 CUBN CUEDC1 CYBB CYP4V2 CYP7B1 CYTH3 CYTH4 CYYR1 DBN1 DCHS1 DEGS2 DEPDC7 DERL3 DHRS11 DIP2C DIPK1B DIRAS1 DLK1 DLL3 DMXL2 DNAH14 DNAH8 DOCK6 DPEP2 DPYSL3 DRC10 DTNA DTX1 DUSP15 DUSP7 DYTN EBF1 EBF4 EFHC2 EIF4E3 EMILIN1 ENDOD1 EPB41L2 EPB41L5 ERMP1 ESAM ETS2 ETV2 EXTL3 FCER1G FERMT2 FGD2 FGFR1 FGFRL1 FGR FIBCD1 FOXA1 FOXO1 FSD1L FUT1 FUT7 GALNTL6 GALR2 GBGT1 GCSAML GLIPR2 GLIS3 GPM6B GPR135 GPR137C GPR153 GPR183 GPR27 GPT2 GRK5 GRN GSDMD GSDME GUCY2D HIP1 HOMER2 HOPX HOXA10 HOXA11 HOXA2 HOXA4 HOXA5 HOXA6 HOXA7 HOXB2 HOXB3 HOXB4 HOXB5 HPGDS HSBP1L1 HSD3B7 HSH2D HSPG2 IFITM1 IGDCC4 IL11 IL17RA IL31RA IL33R IL6ST ILDR2 IQSEC2 ISG20 ITGA9 ITGAL ITGAM ITGB2 ITGB4 ITGB7 ITPKA JAG1 JAML JHY JUP KALRN KCNC3 KCNH8 KCNIP3 KCNK17 KCNQ1 KCTD12 KCTD7 KHK KIAA0513 KIRREL1 KLHL26 KLHL30 KLRG2 KRT8 LAMA5 LAMC3 LARGE2 LAT2 LCP1 LFNG LGALS1 LGALS2 LHFPL6 LIAT1 LINGO3 LITAF LMBR1L LMO4 LOX LPAR1 LPAR5 LRATD2 LRP1 LRP11 LSP1 LST1 LTB4R LY86 MACROD2 MAFB MAN1A1 MANSC1 MAP7 MCF2L2 ME1 MED12L MEGF10 MEIS1 MFAP2 MGAT3 MIXL1 MMP28 MPL MRAP2 MREG NACAD NACC2 NBEA NBL1 NCALD NCF1 NCF2 NECTIN1 NEGR1 NEU1 NEURL1B NFE2 NFIL3 NHSL2 NIBAN2 NINJ2 NIPA1 NIPAL2 NKG7 NKX2-3 NRCAM NRP2 NT5DC3 NTN1 NTNG2 NUMBL NUP210 OPHN1 OSBPL3 PALM PARD3B PARVG PAX5 PCNX2 PCSK6 PDZD7 PEAR1 PELI2 PGAM5 PGM2L1 PGPEP1L PHLDB3 PIK3IP1 PIK3R2 PLBD2 PLCG1 PLD4 PLEKHA8 PLXDC2 PLXNC1 PODXL2 POU4F1 PPM1M PRDM16 PRKCZ PRMT2IP PRR9 PRTFDC1 PSD3 PSTPIP1 PTAFR PTGDR2 PTGFRN PTGIR PURA PXDN QPCT RAB39A RANBP2 RAP1GAP2 RASSF8 RBM47 RCBTB1 RCBTB2 RDH10 RECK REEP2 REPIN1 RET RFLNB RFX8 RGS10 RGS14 RHPN1 RIOX2 RMND5B RNASE6 RPH3AL RPS6KA1 RUNX1T1 RWDD2A RXRA S100A6 SASH3 SBK2 SCD5 SCML2 SCN1B SCPEP1 SDSL SECISBP2L SECTM1 SEL1L3 SELL SELPLG SERPINE2 SERPINF1 SGPP1 SH2D3C SH3BP2 SH3GLB2 SH3TC2 SHD SHE SIGLEC6 SIRPB1 SKI SLA SLC15A3 SLC16A1 SLC18A2 SLC1A4 SLC25A1 SLC2A7 SLC36A1 SLC44A1 SLC46A3 SLC48A1 SLC5A10 SLCO4A1 SLCO4C1 SLCO5A1 SMPD3 SNTB1 SNX10 SORT1 SOX15 SPATC1 SPINK2 SPNS3 SPON2 SPTBN1 SRSF12 SRXN1 SSC5D SSX2IP ST3GAL4 ST8SIA6 STAB1 STAP1 STK32B SUCLG2 SULF2 SYNJ2 SYT5 TAMALIN TBX4 TBXA2R TC2N TDRD10 TET1 TGFB1I1 TGFBI THSD7A TLCD5 TM6SF1 TMEM184A TMEM229B TMEM74B TMEM8B TNFRSF11A TNFRSF21 TNNI2 TNS3 TOP1MT TPCN1 TPST2 TRH TSPAN15 TSPAN2 TSPAN32 TSPAN7 TTC28 TTLL9 TUBB4A TWSG1 VASN VEGFA VIM VLDLR VOPP1 VSIR VWA5B2 WDFY4 WDR48 WIPF3 ZDHHC14 ZFPM2 ZNF184 ZNF185 ZNF200 ZNF235 ZNF334 ZNF366 ZNF704 ZNF821

Column: pone.0138782.s005.xls-Sheet1-Unnamed_1
Genes (174): AADAT ACE AGAP3 AK5 AMOTL1 ANPEP ANXA1 ANXA2 ANXA5 APLN ARHGAP21 ARID5B ARL5C ARRB2 ASCL2 ATP7B ATXN1 BAG2 BCAT1 BCL9 BGLAP BMPR2 C5AR1 CACNB4 CAPN11 CAPN2 CATSPER1 CAVIN1 CCDC102A CCDC112 CD1C CD59 CD81 CD9 CDC42BPB CDK14 CHST12 CLEC4A CLIP2 CLIP3 COBLL1 COL23A1 COLEC12 COTL1 CPA6 CSRP2 CUEDC1 CYP2E1 CYP2S1 CYP7B1 CYYR1 DAGLA DBN1 DNMT3B DOK4 EFHC2 EMID1 EMILIN1 ENHO EXT1 FAM114A1 GABARAPL1 GATA2 GDF11 GLIPR2 GLP1R GNG2 GPR12 GPR34 GRID1 HIP1R HOXA6 HOXB5 ICAM5 IFI30 IGF1R IGFBP6 IL10RA IQSEC2 ITGA11 ITGB5 KCNJ5 KCNK17 KCTD12 KRT18 KRT8 LCN6 LPAR1 LRP1 LRP4 MANSC1 ME1 MEGF10 METRN MMP14 MN1 MYCBPAP MYO18B NACC2 NCF2 NIBAN2 NKX2-3 NLRP3 NPTX2 NR6A1 NRP1 NT5DC3 NT5E NUDT14 P2RX5 PACSIN1 PAQR5 PARD6G PCNX2 PELI2 PGF PLEKHA8 PLN PLXNC1 PMP22 PNLDC1 PODXL2 POU4F1 PPM1J PRTFDC1 PTGFRN PTPN14 PTPRM QPCT RALGPS2 RECK RGCC RGS3 RHBDL3 RNF217 ROBO3 RPH3AL RPS6KA2 RPS6KL1 RRAS2 RUNX3 RXFP1 SCRN1 SERPING1 SFMBT1 SIGLEC15 SKAP1 SLC5A3 SLCO4C1 SOWAHD SPARC SPINT2 ST18 STARD8 SULF2 SYNJ2 TANC2 TGFBI TICAM1 TIMP1 TNFRSF11A TOGARAM2 TREM2 TRIM71 TSC22D1 VSIG10L VSTM1 XPNPEP2 ZDHHC1 ZFHX3 ZFYVE9 ZNF358 ZNF385A ZNF697

Column: pone.0138782.s005.xls-Sheet1-Unnamed_2
Genes (204): AADAT ABCA7 ABO ADAM32 ADCY6 ADCY7 ADGRE1 ADGRG5 ADRB2 ALDH1B1 ALS2CL ARC ARHGAP22 ASCL2 AXL BAALC BCAT1 BCL6B BEND6 BLVRA BRMS1L C12orf42 C2orf81 CACNG4 CAPN11 CCDC102A CCDC170 CCL28 CD226 CD34 CD59 CD82 CDKN2A CEBPA CERS4 CLIP2 CMTM4 CMTM8 COBLL1 CORO6 CRIP2 CYP2S1 CYP7B1 DIPK1B DNAH8 DOCK6 DYTN EPGN EPN2 ESAM ETV2 FAM114A1 FLT4 FOXO1 FUT1 FUT7 GALNT14 GCH1 GFRA3 GNAI1 GNG11 GNG2 GPR12 GPR27 GPT2 HOMER2 HOXA10 HOXA2 HOXA4 HOXA5 HOXA6 HOXA7 HOXB3 HOXB4 HOXB5 HSH2D HSPG2 ILDR2 IRX3 ISG20 ITGA11 ITGA9 ITGAE KCNIP3 KCNJ5 KCTD7 KIRREL1 KLHL30 LAMB2 LAMC3 LARGE2 LAT2 LIAT1 LPAR1 LPAR5 LRP4 LRP6 LSP1 MACROD2 MAGEF1 MAN1A1 MEX3B MMP14 MMP28 MREG MSI2 MTSS1 NACAD NBL1 NEIL3 NHSL2 NID1 NINJ2 NKX2-3 NMNAT3 NRCAM NRP1 NRP2 NT5E NTRK1 NUP210 OCLN PALM PARD3B PCSK6 PEAR1 PGF PGM1 PGPEP1L PKN3 PLCD3 PLCG1 PLXNC1 POU4F1 PRDM16 PRICKLE1 PRKCZ PRMT2IP PSD3 PTGDR2 PTGIR PTPN14 PTPRM PURA RASL10A RBPMS RECK REEP6 RHOC RMND5B ROBO3 ROBO4 RPS6KA1 RPS6KL1 RUNX1T1 S100B SBK2 SCARA3 SCD5 SCN1B SEL1L3 SGPP1 SH2D3C SHANK1 SLC2A3 SLC44A1 SLC46A3 SLC5A3 SLCO5A1 SNX24 SORBS3 SOWAHD SOX15 SPARC SPATS2L SPNS3 SPON2 SSC5D ST18 ST3GAL4 ST6GALNAC2 ST8SIA6 STK32B TAMALIN TBXA2R TFCP2L1 TGFB1I1 TM6SF1 TMEM229B TPPP3 TRH TRIM47 TRIM71 TRPS1 TSPAN15 TSPAN32 TSPAN9 VAMP5 VASN VSIR WIPF3 XPNPEP2 ZNF608 ZNF704

Column: pone.0138782.s009.xls-t_8_21_-_SE-GeneID; pone.0138782.s009.xls-t_8_21_-_SE-geneSymbol
Caption: was applied to find differential alternative splicing events among samples with distinct cytogenetic abnormalities (**S7 Table**)  Multivariate Analysis of Transcript Splicing (MATS).(XLS)  Click here for additional data file
Genes (91): AHCYL1 ALDOA AP2B1 ARHGAP30 ARHGAP4 ARPC2 ARPC3 ARPC4 ATP2B1 ATP5F1A ATP5MF BAG1 BAX BRD2 CAPZB CD74 CD99 CLK1 CLK3 CSDE1 CTBP1 CTNNB1 CTSS CYBA EIF1 EIF3E EIF3H EIF3I EIF4B EIF4G2 ERGIC3 FAM120A FKBP1A GMFG HCLS1 HINT1 HLA-B HLA-DMA HLA-DPA1 HNRNPC HNRNPD HNRNPDL HNRNPH1 ILF3 ITGB1 KANSL2 LAPTM5 LDHA MBNL1 MCL1 MKNK2 MORF4L1 MYL12A MYL6 NACA NASP PABPC1 PCBP2 PPIA PRDM2 PTMA RAB10 RBM6 RNASEK RPL10 RPLP0 RPLP1 RPS15A RPS24 RPS27 RPS9 SARAF SKP1 SMARCC1 SNF8 SOD1 SRP14 SRSF3 SRSF4 SSR2 TPM3 TPT1 TRAM1 UBXN11 UFC1 UQCRB VIM WAC WSB1 ZC3H11A ZEB2

Column: pone.0138782.s009.xls-t_8_21_-_MXE-GeneID
Genes (70): ACTB ALDOA ARPC2 ARPC4 ATP5PD CAP1 CCNL1 CD44 CD74 CHD1 CLK1 CTSS DNAJA1 EEF1A1 EEF2 EIF3A EIF3E EIF3L FTH1 FXR1 FXYD5 GLUL GMFG H3-3B HIF1A HLA-A HNRNPA2B1 HNRNPC HNRNPD HNRNPH3 HSP90AB1 KARS1 LUC7L3 MORF4L1 NACA PABPC1 PCBP2 PFDN5 PTPRC RBM6 RNASET2 RPL10 RPL11 RPL18 RPL23 RPL24 RPL26 RPL27A RPL31 RPL4 RPL5 RPLP0 RPN2 RPS12 RPS13 RPS15A RPS24 RPS8 RPS9 RTN4 SEC62 SLC25A3 SON SPTLC2 SRSF3 SRSF7 TIAL1 UFC1 YTHDC1 ZEB2

Column: pone.0138782.s009.xls-t_8_21_-_MXE-geneSymbol
Genes (71): ACTB ALDOA ARPC2 ARPC4 ATP5PD CAP1 CCNL1 CD44 CD74 CHD1 CLK1 CTSS DNAJA1 EEF1A1 EEF2 EIF3A EIF3E EIF3L FTH1 FXR1 FXYD5 GLUL GMFG H3-3B HIF1A HLA-A HNRNPA2B1 HNRNPC HNRNPD HNRNPH3 HSP90AB1 KARS1 LUC7L3 MORF4L1 NACA NCOA4 PABPC1 PCBP2 PFDN5 PTPRC RBM6 RNASET2 RPL10 RPL11 RPL18 RPL23 RPL24 RPL26 RPL27A RPL31 RPL4 RPL5 RPLP0 RPN2 RPS12 RPS13 RPS15A RPS24 RPS8 RPS9 RTN4 SEC62 SLC25A3 SON SPTLC2 SRSF3 SRSF7 TIAL1 UFC1 YTHDC1 ZEB2

Column: pone.0138782.s009.xls-t_8_21_-_A5SS-GeneID
Genes (16): ATP5F1A ATP6AP1 BTAF1 CCNL1 DPP3 EIF3K FXYD5 HNRNPH3 NAA40 PABPC1 PABPC4 PNISR POLR2G RPS12 SBDS SSR2

Column: pone.0138782.s009.xls-t_8_21_-_A5SS-geneSymbol
Genes (17): ATP5F1A ATP6AP1 BTAF1 CCNL1 DPP3 EIF3K FXYD5 HNRNPH3 NAA40 NCOA4 PABPC1 PABPC4 PNISR POLR2G RPS12 SBDS SSR2

Column: pone.0138782.s009.xls-t_8_21_-_A3SS-GeneID; pone.0138782.s009.xls-t_8_21_-_A3SS-geneSymbol
Genes (19): ATP5MF AUP1 CD37 EIF3D EIF3E EIF4B GSTP1 HNRNPC MACROH2A1 MKNK2 PABPC1 PCBP2 RNASET2 RPL22L1 RPL30 RPS25 RPS9 SERF2 SRSF5

Column: pone.0138782.s009.xls-t_8_21_-_RI-GeneID
Genes (83): ACADVL ACTB ANAPC5 ARPC3 ATF4 ATG4B AUP1 BAX CALM3 CCT8 CD46 CD74 CHKB CLPTM1L CNBP COPS5 COX4I1 CYBA DCTN1 EIF4A2 EIF5 FLII FTH1 FXYD5 GPS2 GRINA GSTK1 GUK1 HDAC1 HDLBP HK1 HLA-A HLA-DMA HMGN1 HNRNPH1 HSF1 IDH3B IMPDH2 MARS1 MGAT4B MICAL1 MYL6 MYO1G NARF NDUFA10 NDUFS2 NDUFS7 NONO NUCLEOLIN OS9 PABPC1 PFKL PNISR PPIA PSMC5 PSME1 PSME2 PTMA QARS1 RBM25 RBM39 RBM6 RPL10 RPL13 RPS21 RRP12 RSRP1 SLC25A3 SLC25A39 SLC2A3 SMARCE1 SNX17 SPSB3 SRSF5 STMN1 STOML2 TIAL1 U2AF1 UBC UBL5 UQCRQ VPS28 VPS51

Column: pone.0138782.s009.xls-t_8_21_-_RI-geneSymbol
Genes (81): ACADVL ACTB ANAPC5 ARPC3 ATF4 ATG4B AUP1 BAX CALM3 CCT8 CD46 CD74 CHKB CLPTM1L CNBP COPS5 COX4I1 CYBA DCTN1 EIF4A2 EIF5 FLII FTH1 FXYD5 GPS2 GRINA GSTK1 GUK1 HDAC1 HDLBP HK1 HLA-A HLA-DMA HMGN1 HNRNPH1 HSF1 IDH3B IMPDH2 MGAT4B MICAL1 MYL6 MYO1G NARF NDUFA10 NDUFS2 NDUFS7 NONO NUCLEOLIN OS9 PABPC1 PFKL PNISR PPIA PSMC5 PSME1 PSME2 PTMA RBM25 RBM39 RBM6 RPL10 RPL13 RPS21 RRP12 RSRP1 SLC25A3 SLC25A39 SLC2A3 SMARCE1 SNX17 SPSB3 SRSF5 STMN1 STOML2 TIAL1 U2AF1 UBC UBL5 UQCRQ VPS28 VPS51

Column: pone.0138782.s009.xls-Inv_16_-_SE-GeneID
Genes (71): ANAPC1 ANXA1 AP2B1 ARPC2 ATP2B1 ATP5F1B ATXN2L CAND1 CCNL1 CD74 CD83 CEP20 CORO1A DDX39B DIABLO DNAJB4 DPP3 EIF3E EIF3H EIF3M FBXO7 FTH1 GALT GLUL GMFG GNG5 GYPC HLA-DMA HLA-DPA1 HNRNPA1 HNRNPA2B1 HNRNPC HNRNPD HNRNPDL HSPD1 JMJD1C NACA NSD1 PCBP2 PHF1 PLCG2 PPIA PTMA RBM3 REEP5 RPL9 RPLP1 RPS15A RPS2 RPS24 RPS27 RPS3 RSF1 SAT1 SERPINB1 SH3BGRL SON SREK1 TANK TCP1 TKT TMEM183A TRAM1 TRMT1 TUT4 TXN VAPA WAC XPO6 ZNF638 ZYX

Column: pone.0138782.s009.xls-Inv_16_-_SE-geneSymbol
Genes (72): ANAPC1 ANXA1 AP2B1 ARPC2 ATP2B1 ATP5F1B ATXN2L CAND1 CCNL1 CD74 CD83 CEP20 CORO1A DDX39B DIABLO DNAJB4 DPP3 EIF3E EIF3H EIF3M FBXO7 FTH1 GALT GLUL GMFG GNG5 GYPC HLA-DMA HLA-DPA1 HNRNPA1 HNRNPA2B1 HNRNPC HNRNPD HNRNPDL HSPD1 JMJD1C NACA NSD1 PCBP2 PHF1 PLCG2 PPIA PRRC2B PTMA RBM3 REEP5 RPL9 RPLP1 RPS15A RPS2 RPS24 RPS27 RPS3 RSF1 SAT1 SERPINB1 SH3BGRL SON SREK1 TANK TCP1 TKT TMEM183A TRAM1 TRMT1 TUT4 TXN VAPA WAC XPO6 ZNF638 ZYX

Column: pone.0138782.s009.xls-Inv_16_-_MXE-GeneID
Genes (71): ANXA1 C6orf62 CBFB CD44 CD68 CSF3R CTSS DDX24 DNAJA1 EEF2 EIF3A EIF3E EIF3L EIF3M ENO1 FTH1 GABARAPL1 GMFG H3-3B HIF1A HLA-DPA1 HNRNPA2B1 HNRNPDL HNRNPH3 HNRNPM HSPA8 KMT2E MORF4L1 MYL6 NACA NDUFA10 NME1-NME2 NPM1 PABPC1 PCBP2 RACK1 RASSF1 REEP5 RNASET2 RPL10A RPL11 RPL13 RPL18 RPL23 RPL24 RPL26 RPL27 RPL31 RPL32 RPL34 RPL35A RPL5 RPL7A RPL9 RPLP0 RPS12 RPS13 RPS15A RPS18 RPS24 RPS8 RPS9 RPSA SAT1 SERPINB1 SLC25A3 SON SPTLC2 UBQLN1 YPEL5 YWHAZ

Column: pone.0138782.s009.xls-Inv_16_-_MXE-geneSymbol
Genes (72): ANXA1 C6orf62 CBFB CD44 CD68 CSF3R CTSS DDX24 DNAJA1 EEF2 EIF3A EIF3E EIF3L EIF3M ENO1 FTH1 GABARAPL1 GMFG H3-3B HIF1A HLA-DPA1 HNRNPA2B1 HNRNPDL HNRNPH3 HNRNPM HSPA8 KMT2E MORF4L1 MYL6 NACA NCOA4 NDUFA10 NME2 NPM1 PABPC1 PCBP2 RACK1 RASSF1 REEP5 RNASET2 RPL10A RPL11 RPL13 RPL18 RPL23 RPL24 RPL26 RPL27 RPL31 RPL32 RPL34 RPL35A RPL5 RPL7A RPL9 RPLP0 RPS12 RPS13 RPS15A RPS18 RPS24 RPS8 RPS9 RPSA SAT1 SERPINB1 SLC25A3 SON SPTLC2 UBQLN1 YPEL5 YWHAZ

Column: pone.0138782.s009.xls-Inv_16_-A5SS-GeneID; pone.0138782.s009.xls-Inv_16_-A5SS-geneSymbol
Genes (10): CEP95 COX4I1 DPP3 GALT HNRNPH3 RALGDS RBM3 RPL10A RPS12 RPS2

Column: pone.0138782.s009.xls-Inv_16_-_A3SS-GeneID; pone.0138782.s009.xls-Inv_16_-_A3SS-geneSymbol
Genes (15): ATXN2L BRD2 CD37 CYTH4 EIF3D HLA-DRA HNRNPA1 MACROH2A1 MXD1 PCBP2 PSMA7 RPLP0 RPS24 RPS9 SRSF5

Column: pone.0138782.s009.xls-Inv_16_-_RI-GeneID
Genes (130): ACTB ADA ANAPC5 APEX1 ARF5 ARHGAP45 ARL6IP4 ARPC3 ATF4 ATP6V0B AUP1 AZU1 BRD2 C1orf174 CCT8 CD46 CD74 CDC42SE1 CERS2 CIRBP CLK1 CNBP COPS5 CORO1A COX4I1 CSF3R CSK CYBA DCAF7 DCTN1 DDX24 DDX39B DDX5 E2F4 EEF1D EIF1 EIF3G EIF3M EIF4A1 EIF4A2 EIF4G2 EIF5A EXOSC9 FBXO9 FLII FTH1 GPS2 GRK2 GRSF1 GSTK1 GUK1 H3-3B HDLBP HK1 HLA-A HLA-DMA HMGN1 HMGN2 HNRNPH1 HSF1 IDH3B ILF3 ITPRID2 KMT2C MAN2B1 MGAT4B MICAL1 MKRN1 MYL6 MYO1G NDUFA10 NDUFS7 NDUFV1 NFKBIA NIT2 NONO NUCLEOLIN NUMA1 OS9 OXA1L PABPC1 PFDN5 PFKL PHB2 PNISR PNP PPIA PSMB4 PSMC5 PTMA PTPN6 QARS1 RACK1 RBM3 RBM39 RIOK3 RPL10 RPL10A RPL13 RPL13A RPL3 RPL7A RPL9 RPS2 RPS9 RPSA RRP12 RSRC2 SEPTIN7 SLC25A3 SLC25A39 SLC2A3 SMARCE1 SRSF5 STMN1 STX18 TAF1D TIAL1 U2AF1 U2AF1L4 UBC UBE2D3 UBQLN1 UBXN1 UQCRQ VIM VPS28 VPS51 WAC YBX3

Column: pone.0138782.s009.xls-Inv_16_-_RI-geneSymbol
Genes (129): ACTB ADA ANAPC5 APEX1 ARF5 ARHGAP45 ARL6IP4 ARPC3 ATF4 ATP6V0B AUP1 AZU1 BRD2 C1orf174 CCT8 CD46 CD74 CDC42SE1 CERS2 CIRBP CLK1 CNBP COPS5 CORO1A COX4I1 CSF3R CSK CYBA DCAF7 DCTN1 DDX24 DDX39B DDX5 E2F4 EEF1D EIF1 EIF3G EIF3M EIF4A1 EIF4A2 EIF4G2 EIF5A EXOSC9 FBXO9 FLII FTH1 GPS2 GRK2 GRSF1 GSTK1 GUK1 H3-3B HDLBP HK1 HLA-A HLA-DMA HMGN1 HMGN2 HNRNPH1 HSF1 IDH3B ILF3 ITPRID2 KMT2C MAN2B1 MGAT4B MICAL1 MKRN1 MYL6 MYO1G NDUFA10 NDUFS7 NDUFV1 NFKBIA NIT2 NONO NUCLEOLIN NUMA1 OS9 OXA1L PABPC1 PFDN5 PFKL PHB2 PNISR PNP PPIA PSMB4 PSMC5 PTMA PTPN6 RACK1 RBM3 RBM39 RIOK3 RPL10 RPL10A RPL13 RPL13A RPL3 RPL7A RPL9 RPS2 RPS9 RPSA RRP12 RSRC2 SLC25A3 SLC25A39 SLC2A3 SMARCE1 SOD2 SRSF5 STMN1 STX18 TAF1D TIAL1 U2AF1 U2AF1L4 UBC UBE2D3 UBQLN1 UBXN1 UQCRQ VIM VPS28 VPS51 WAC YBX3

Column: pone.0138782.s009.xls-Normal_-_SE-GeneID; pone.0138782.s009.xls-Normal_-_SE-geneSymbol
Genes (36): ALDOA ANXA1 ARPC4 ATP2B1 ATP5F1B C9orf72 CD74 CSDE1 EIF1 EIF3I EIF4A2 EIF4G2 GLUL HINT1 HNRNPC HNRNPD ITGB1 KLF6 MYL12A MYL6 NACA PABPC1 PRDM2 RAB10 RPS15A RPS24 RPS3 SAT1 SERPINB1 SKP1 TPT1 VAPA VCAN YWHAE ZEB2 ZNF638

Column: pone.0138782.s009.xls-Normal_-_MXE-GeneID
Genes (56): ACTB ANXA1 ARHGAP4 ARPC4 C6orf62 CD44 CD74 CLK1 CNOT8 COX4I1 DNAJA1 EEF1A1 EEF2 EIF3L EIF3M EIF4A1 HIF1A HLA-DPA1 HNRNPA2B1 HNRNPDL HNRNPM LAMTOR5 MYL6 NAP1L1 NME1-NME2 NPM1 PABPC1 PCBP2 PDCD6IP RASSF1 REEP5 RPL10A RPL11 RPL13 RPL18 RPL23 RPL26 RPL31 RPL34 RPL5 RPL7A RPLP0 RPN2 RPS12 RPS15A RPS18 RPS8 RPS9 RPSA RSRC2 SAT1 SERPINB1 SKP1 SON UBQLN1 VAPA

Column: pone.0138782.s009.xls-Normal_-_MXE-geneSymbol
Genes (57): ACTB ANXA1 ARHGAP4 ARPC4 C6orf62 CD44 CD74 CLK1 CNOT8 COX4I1 DNAJA1 EEF1A1 EEF2 EIF3L EIF3M EIF4A1 HIF1A HLA-DPA1 HNRNPA2B1 HNRNPDL HNRNPM LAMTOR5 MYL6 NAP1L1 NCOA4 NME2 NPM1 PABPC1 PCBP2 PDCD6IP RASSF1 REEP5 RPL10A RPL11 RPL13 RPL18 RPL23 RPL26 RPL31 RPL34 RPL5 RPL7A RPLP0 RPN2 RPS12 RPS15A RPS18 RPS8 RPS9 RPSA RSRC2 SAT1 SERPINB1 SKP1 SON UBQLN1 VAPA

Column: pone.0138782.s009.xls-Normal_-_A5SS-GeneID; pone.0138782.s009.xls-Normal_-_A5SS-geneSymbol
Genes (14): ALDOA CCNL1 DPP3 FXYD5 HMBS HNRNPA1 MYL6 PABPC1 RBM3 RPL10A RPS12 RPS2 SBDS SRSF5

Column: pone.0138782.s009.xls-Normal_-_A3SS-GeneID; pone.0138782.s009.xls-Normal_-_A3SS-geneSymbol
Genes (14): BRD2 EIF4B HLA-DRA KRTCAP2 MBNL1 MKNK2 MXD1 MYL6 PABPC1 RPL3 RPL30 RPLP0 RPS9 SERF2

Column: pone.0138782.s009.xls-Normal_-_RI-GeneID
Genes (65): ACTB APEX1 ARPC3 ATF4 B2M BRD2 CD74 CIRBP CLK1 CLK3 CORO1A CYBA DDIT3 DDX5 EEF1A1 EIF1 EIF3M EIF4A1 EIF4A2 EIF4G2 EIF5 FMNL1 FTH1 GRINA GRK2 H3-3B HLA-A HLA-C HNRNPH1 KDM3A KMT2C LARP1B MKRN1 NFKBIA NUCLEOLIN PABPC1 PIP4P1 PNP PSME2 PTMA RACK1 RBM25 RBM3 RBM39 RGS1 RPL10 RPL10A RPL13A RPL7A RPS2 RPS9 RPSA RRP12 RSRC2 SPSB3 SRRM2 SRSF5 U2AF1L4 UBC UBE2D3 UBQLN1 UBXN1 VCP VIM YBX3

Column: pone.0138782.s009.xls-Normal_-_RI-geneSymbol
Genes (66): ACTB APEX1 ARPC3 ATF4 B2M BRD2 CD74 CIRBP CLK1 CLK3 CORO1A CYBA DDIT3 DDX5 EEF1A1 EIF1 EIF3M EIF4A1 EIF4A2 EIF4G2 EIF5 FMNL1 FTH1 GRINA GRK2 H3-3B HLA-A HLA-C HNRNPH1 KDM3A KMT2C LARP1B MKRN1 NFKBIA NUCLEOLIN PABPC1 PIP4P1 PNP PSME2 PTMA RACK1 RBM25 RBM3 RBM39 RGS1 RPL10 RPL10A RPL13A RPL7A RPS2 RPS9 RPSA RRP12 RSRC2 SOD2 SPSB3 SRRM2 SRSF5 U2AF1L4 UBC UBE2D3 UBQLN1 UBXN1 VCP VIM YBX3

Column: pone.0138782.s006.xlsx-Sheet1-Table_S4_Shared_down-regulated_and_up-regulated_genes_in_CBF_AML_vs_those_with_normal_karyotype_NK
Caption: (Fig 3A): 87 of these genes are up-regulated, 88 are down-regulated in both subtypes (**S4 Table**)  Shared down-regulated and up-regulated genes in CBF AML vs. those with normal karyotype (NK).(XLSX)  Click here for additional data file
Genes (63): ADCY7 AIG1 ANKRD18B ASCL2 ASRGL1 BAHCC1 C11orf21 CAT CAVIN2 CCDC102A CCL23 CEL CIBAR1 CLIP2 CMTM4 COL3A1 CPNE8 CYP7B1 CYYR1 FUT7 GAS2L3 HBE1 HOXA10 HOXA11 HOXA2 HOXA3 HOXA4 HOXA5 HOXA6 HOXA7 HOXA9 HOXB5 HOXB6 HOXB7 HOXB8 HSH2D LAMP5 LAT2 MED12L MPP7 MSI2 NAV3 NKX2-3 NRG4 OCLN OLFML2B PLXNC1 PRDM16 PRKCZ PRR33 RECK REEP6 RMND5B SEL1L3 SLC22A15 SLC40A1 SLC46A3 SRGAP3 ST3GAL4 TMEM229B TSPAN32 UGGT2 ZNF385D

Column: pone.0138782.s006.xlsx-Sheet1-Unnamed_5
Genes (71): AADAT ACKR3 ALS2CL AXL BCAT1 BLVRA CCDC50 CCDC8 CD52 CERS4 CMTM8 CRIP2 CRYBG2 CYP2S1 CYTIP DLGAP3 EPN2 FLT4 GGTA1 GNAI1 GNG11 GPR12 HAVCR2 INMT INPP5J IRX1 KCNIP3 KIRREL1 LAMB2 LRP4 LRP6 MMP28 MSLN MTSS1 NT5E PCSK6 PEAR1 PGF PKN3 PLCD3 PPL PRAG1 PSD3 PTGIR PTPRH PTPRM RARRES2 RBPMS RHOC ROBO3 ROBO4 RPS6KL1 SBK3 SHANK1 SLC2A3 SORBS3 SOX15 SSC5D ST18 ST6GALNAC2 TBXA2R TFCP2L1 TINAGL1 TPO TPPP3 TRIM71 TRPS1 TSPAN9 VAMP5 ZNF608 ZNF704
